Paper: PMC6839241
Source: Rummagene, which extracts columns of genes from supplementary tables. Genes are given as human symbols even where the study used another organism, and not in the table's order.

Column: 40478_2019_830_MOESM7_ESM.docx-0-Cytokine_Chemokine_Growth_factor
Caption: the interactions between pituitary tumour cells (GH3 mammosomatotroph tumour cell line) and macrophages (RAW 264.**7**)  Additional file 7: Table S4. Cytokine secretome from GH3 cells at baseline (untreated) and after treatment with PMA-activated RAW 264.7 macrophage-CM (+PMA_Raw-CM) for 24 h (n = 3). Data are shown in concentration (pg/mL) ± standard error of the mean (SEM) for the cytokines/chemokines/growth factors with detectable concentrations as identified by the rat Millipore MILLIPLEX cytokine 27-plex array. CCL5, CCL11, G-CSF, GM-CSF, IL-1α, IL-12, IL-17A, TNF-α, EGF, Leptin and LIX were not detected in the GH3 supernatants (i.e. concentration below the lowest standard curve point and/or serum-free medium quantification). Mean ratio ± SEM between untreated vs + PMA_Raw-CM GH3 cells-treated is also shown in the table, with significant p values indicated in the same column as asterisks. *,< 0.05, **,< 0.01 (Mann Whitney U test)
Genes (14): CCL2, CCL3, CX3CL1, CXCL1, CXCL10, CXCL2, IL10, IL13, IL18, IL2, IL4, IL5, IL6, VEGFA

Column: 40478_2019_830_MOESM4_ESM.docx-0-Antibody
Caption: Immunostains were performed on **4**  Additional file 4: Table S1. Primary antibodies and respective dilutions used for immunohistochemical (IHC) and immunofluorescence (IF) studies
Genes (7): CD163, CD4, CD68, CD8A, FOXP3, PECAM1, ZEB1

Column: 40478_2019_830_MOESM5_ESM.docx-0-Cytokine_Chemokine_Growth_factor
Caption: tumours were larger than 1 cm in diameter, 10 had cavernous sinus invasion and **5**  Additional file 5: Table S2. Cytokine secretome from the 24 human PitNETs-derived cell culture supernatants. PitNETs-derived supernatants were collected at 24 h on serum-free medium conditions and cytokine secretome determined with the human Millipore MILLIPLEX cytokine 42-plex array. Data are shown as mean concentration (pg/mL) ± standard error of the mean (SEM) for all detectable cytokines/ chemokines/ growth factors. IL-1ra, IL-2, IL-3, IL-5, IL-7, IL-9, IL-13, CCL7, sCD40L, TNF-β and TGF-α were undetectable in PitNETs-derived supernatants
Genes (17): CCL11, CCL2, CCL22, CCL3, CCL4, CCL5, CX3CL1, CXCL1, CXCL10, EGF, FGF2, IL10, IL15, IL17A, IL18, IL4, IL6

Column: 40478_2019_Article_830.nxml--Cytokine_Chemokine_Growth_factor
Caption: identify the most relevant cytokines derived from human PitNETs, we established primary cultures from **2**  Top 12 highly secreted cytokines/chemokines/growth factors in the human PitNETs-derived cell culture supernatants (n = 24)IL-8CCL2CCL3CCL4CXCL10CCL22CXCL1CX3CL1FGF-2IL-6PDGF-AAVEGF-A
Genes (9): CCL2, CCL22, CCL3, CCL4, CX3CL1, CXCL1, CXCL10, FGF2, IL6
